Paper: PMC7492264
Gene lists read by software from the paper's tables and supplementary files (Rummagene). Names were converted to human gene symbols, whatever the organism studied; row order is not kept.

Column: 41467_2020_18257_MOESM4_ESM.xlsx-Supplementary_figure_9d-1-Symbol
Genes (100): DNAH17 MUC16 NCOR2 DIDO1 NPAP1 ASH1L SYNE1 OBSCN DNAH7 MUC4 KMT2B AKAP9 TENM3 TRMT9B RYR1 RYR2 FUT9 DST DCHS2 SRCAP PLEC DNAH9 TRRAP LRP1 ZFHX4 RYR3 DNAH10 CACNA1H SOX11 TECTA TENM1 AHNAK2 FLRT1 FCGBP WDR33 GCN1 HMCN1 ZNF469 ANK3 SRRM2 LRP2 MACF1 CSMD1 LAMA1 RNF43 HERC2 FAT3 SDK1 USH2A ADGRV1 FN1 TRPS1 DYNC1H1 TTN POU3F2 FAT1 CSMD3 CSMD2 MDN1 ABCA13 FLNC VPS13B KCNMA1 SYNE2 CNTNAP5 IGF2R USP27X DNHD1 NEB LRP1B BLTP1 FLRT2 FAT4 MUC5B ZXDB HYDIN TSHZ1 KMT2D RNF213 PCDH17 ZBTB18 TET2 EP400 COL7A1 DNAH5 ZBTB43 DNAH6 XKR4 COL6A3 FLG BRAF DNAH11 APC SETD1B TP53 ZFHX3 HECTD4 PCLO PRKDC DNAH2

Column: 41467_2020_18257_MOESM4_ESM.xlsx-Supplementary_figure_9d-2-Symbol
Genes (100): DCHS2 FLRT2 PCDH9 SYNE1 PCDHA9 VPS13B FUT9 ATM HMCN1 PCDH15 TRPS1 TMEM132D PCDH17 FAT4 TCF7L2 CSMD3 ERBB4 ABCA13 SYNE2 FBXW7 MAP2 SPTA1 USH2A SOX9 PCDH10 PCLO LRP1B APOB UNC13C MUC5B DNAH11 TTN CSMD1 PTPRT ROBO2 SDK1 SMAD4 SLITRK5 NEB NRXN1 MUC4 GLI3 TENM4 BLTP1 PEG3 TAF1L SLITRK1 DNAH5 ATP10A OBSCN MAGEC1 TSHZ3 RIMS2 FREM2 SOX11 NALCN AHNAK2 COL6A3 ZNF536 ANK2 DNAH17 HYDIN KMT2D FAT2 TP53 MACF1 SACS RYR3 APC FAT3 KRAS PCDH11X RYR1 LRP2 NPAP1 HRNR HECW1 ZFHX4 XIRP2 LRTM3 RYR2 VCAN DCLK1 DMD COL12A1 PIK3CA PCDHB6 ADGRV1 EYS SCN5A ROBO1 NBEA UNC80 AMER1 CSMD2 CACNA1E DST FLG MXRA5 MUC16
